Source: Rummagene, which extracts columns of genes from supplementary tables. Genes are given as human symbols even where the study used another organism, and not in the table's order.

Genes (1858): CRPPA, TAOK2, DLG1, CCDC91, WDR73, DCP2, SEC16A, NME1-NME2, PDE5A, AAGAB, SLC35A4, PGP, NPPC, ROCK2, HIC1, TRIP11, PELI3, RAB11FIP4, STRADA, CTSB, GIMAP7, CDK2AP1, DMPK, RMDN3, RSBN1L, RFX7, FFAR4, MTMR3, FILIP1L, MYO9A, RNF5, TRAIP, WBP1L, RASA2, OPA3, NPR2, CUX1, NASP, SEC11A, RNF123, SLC44A4, NEIL2, NFIX, THAP11, LCAT, HOXC12, PLA2R1, MAPKAPK3, GLI2, SCUBE3, PIP5K1A, AFG2A, HOXC4, CPA1, DNMT3A, GATD1, RBBP8, WDR81, GFPT2, FDXACB1, ATP1B3, SPI1, SNAP47, GRB14, ADAMTS10, FLRT1, BAZ1B, KMT5A, CASKIN1, HSPA1A, AMPD3, SNRPC, GSDMC, PNKD, RAI1, XPO7, GTF2H4, SLCO6A1, HIRIP3, RGS19, COL1A1, CCDC17, SDHB, STAU2, SLC22A7, CCDC92, METAP1D, VARS2, SMTN, USP49, EML3, VRK2, BTBD1, MEF2D, STAT5A, DPP3, TICRR, PLEC, GPSM3, HSPA4, TMEM91, MFSD2B, FAM133B, HSD11B2, ARL14EP, TP53INP2, H2BC15, CEP63, USP37, EIF4EBP3, DISP2, SOX7, RPL17, FANCL, HOXA9, SIDT1, SCAND1, SPTBN2, ADAMTS4, APBB3, CCDC152, GINM1, COL15A1, YEATS2, SPTBN5, SLC25A45, ZNF628, MMP16, GAL3ST1, GRK5, MFGE8, TM6SF2, NCAPG, SLC35D4, SOX15, FKBP5, RHOT2, H4C3, RPS6KA5, DNAH1, GAK, WDR97, SRD5A3, TUT1, SLBP, SIX6, CEP120, MYPN, PRRT1, CLCN6, ATF6B, RPS10, SELENOP, NRP1, SACK1E, PSMD4, CMIP, USP19, PIK3R3, INO80E, BRICD5, RSPO3, ELP6, TLR9, DGKQ, NFS1, RUNX1, CCDC157, C19orf47, PALM2AKAP2, DEFB136, MVP, ZSCAN9, UBD, RAD51, ITPR2, STK35, ZNF333, HNRNPK, ARL3, ROMO1, CACNA1I, LRRC45, ADCY4, RXRG, USP4, DUSP1, KDM2A, ADAMTS9, GPD1, TMBIM1, LOX, GPANK1, KYAT3, TEX9, IL12RB1, TAF11, TACC3, ABT1, FAM13A, ITGB3, CAMKV, AVL9, SOX5, HEXIM2, NCOA6, ZFP57, SH2B3, MBD4, ZNF366, IQCH, EEF1B2, EPHB1, TNFSF12-TNFSF13, PPP6R3, KCNG3, COLGALT2, SLC23A3, SOX8, NUCLEOLIN, CEP250, TIMP4, H2AC13, DDX17, TKT, FAIM, UQCC5, COPZ2, ANAPC13, PPIF, PYGM, MYL3, HELLS, SPAG8, NKX2-6, INO80, SOCS2, BLTP3A, EEF1G, C11orf52, HECW2, HLA-A, GLIS2, CAMLG, MAP3K1, SLC30A10, ROR2, XRN2, SLC22A8, DCAKD, RUFY2, H2BC4, ANTKMT, CD19, ITGB8, C20orf173, TNFAIP8, INSR, CCNA2, SNORC, SCGB1D4, DPEP3, PPARA, PSKH1, NRBF2, OMG, ADAMTS8, PLCB3, LHCGR, SH2B1, MPV17L2, IGF1R, TMEM258, PSMA1, MFAP2, EMILIN2, SOD1, JMJD8, CCND3, MEIS1, MEGF9, RP1L1, PAM, LENEP, VILL, CPA5, RAD23A, RARB, EIF4A1, RBM5, SPNS1, NME2, BAD, PPARG, SLC24A3, ZNF799, VPS72, HGFAC, PPM1J, MCC, RNASEH2C, SLCO4C1, GID4, PSMD9, PKD1, HDGFL3, EIF2AK3, C1orf122, ARL17B, NMRAL1, NDUFA2, SLC26A1, TCF7L2, PRR5L, FHL2, H1-10, ACTRT2, CENPO, ACSS2, FDFT1, EDEM2, UQCRQ, KATNA1, NT5DC2, BCL2L2, SMARCD3, HSCB, PEX1, ECM2, SAT2, TM6SF1, ILRUN, TNFSF13, SERPINH1, CCDC126, NSUN5, CHMP1A, ITCH, PIEZO1, NEU1, TMEM116, RBM14-RBM4, ACTR10, NPEPPS, BAP1, DPEP2, APEH, MYH7B, GIP, ECSCR, TNFRSF11A, RORB, ADAMTSL3, GNL1, RBMS1, ABHD5, NUP43, STAG1, SLC17A1, EIF2B1, NAP1L5, NRG2, NUP210L, BCAR3, RGL1, DENND2A, CTU2, HNRNPUL2, GHR, CFH, RAMAC, RPL6, SLC11A1, HAPLN3, NUTF2, GNA12, LY6G6C, COPS7A, IZUMO4, PADI2, VEGFB, SMCO3, GANAB, NRIP3, FEZ2, PBLD, PHF21A, ATP2A1, GYPB, EPO, ZNF420, PITPNM1, DRG1, PIK3C2A, TRIM15, GH1, JADE2, WBP11, ADAMTS3, XBP1, GEMIN4, TRPS1, AP3B1, GIGYF2, SMIM43, STK36, WNT4, PITPNM2, PPP2R5A, ITGA9, CATSPERZ, RNF25, SLC6A13, CD2AP, HSPD1, ZNF354C, BBX, MRPS33, MSH5, EIF3C, IMP3, DMRTA2, TRIB1, MEIOSIN, BCL2L11, EVI2B, KLHL29, MTRFR, ERI1, RAB26, NELFE, TBX4, LAMB1, JAZF1, CARMIL2, TRIM27, AKR1D1, STC2, SBNO1, USP7, BCL6, ANKHD1, BNC2, LTBP2, TCEA3, WDR24, IFT43, PYGO2, ITIH3, CIITA, SLC68A1, ST7L, SCGB1A1, SMARCD1, DDX46, TBX2, LIMK2, OTUD4, ADGRG6, NPPB, JOSD1, VIL1, OR10AD1, ZDHHC11B, CYP17A1, JMJD7, TUT7, RFTN2, CPEB4, PTPRG, EIF4ENIF1, B3GNT4, GALR1, HOXC8, PHC1, ACBD4, TTC9B, ASRGL1, PHTF2, NICN1, FSD2, PEPD, PNPT1, CCNL1, ABCB9, MYO1F, TSSK6, SLC38A4, GRB10, METTL1, HAGHL, GPBP1L1, TRIM38, TWIST2, RAB24, BRAP, PDE3B, RING1, NID2, SIK2, POLR3H, HKDC1, MAB21L1, IGF2, H1-2, ALDH2, GSS, PRKCD, TMEM69, STIMATE, INSYN1, CBY1, HNRNPH3, COL4A2, LSM2, CYTL1, C18orf32, ADTRP, MTMR9, LRP11, FAM167A, H2AC21, RRAS2, C8orf74, PSMA3, H6PD, XKR6, EMX2, NKX2-4, PABPC4, LY6G6F-LY6G6D, ZNF322, PMM1, SDK1, CABLES1, ABCC10, IGFBP3, SHROOM1, EBF2, MICB, TSGA13, HECTD4, TLR1, TBX10, MACROD1, ALG9, ZFP36L1, B3GAT3, PDCL2, CYBRD1, SLC44A2, ATPAF2, P4HTM, ASCC2, DOT1L, TMEM60, ANKHD1-EIF4EBP3, LY6G6F, ZBTB7B, STUB1, PAPPA, CYP11A1, APAF1, ASTN2, JHY, BHLHE41, VPS37D, ALKAL2, HNRNPR, GNL3, POM121, GLS2, VPS53, SPINDOC, SLC39A1, HOXC9, ITGA7, CERS5, NMBR, CD79B, HINT3, TLCD2, TACO1, GATAD1, STK25, PUM1, SCAF4, ADGRV1, HTR1D, TAF2, SCARA3, PIGU, NR3C1, ASPHD1, MMS19, KANSL1, SAPCD1, GPX6, BCKDHB, HHIP, RNF185, SMARCA5, TNFSF10, ERICH5, MTA2, PRDX3, SIN3A, BNC1, IP6K2, BOK, MOB4, H4C8, ZNF678, PARP6, TOM1, COPG2, PPL, MYADML2, TBC1D10A, CYS1, MEIS2, RGS12, UBXN1, DIP2B, STAU1, MACIR, PSTPIP1, WARS2, EDC4, LUZP1, MPDU1, CRADD, SFXN4, FGF18, METTL8, DYM, QRICH1, COL6A2, CCDC127, CEP70, TFEB, COX7A2L, AGRP, SLC25A20, PLXND1, CLDN23, FGF2, NLGN2, CATSPER4, TRPC4AP, NOSTRIN, MED9, HOXA13, ADAM28, SPPL2C, ANAPC10, MCRIP2, MRPL11, ARHGEF15, SMIM29, SMG6, CALD1, ENOPH1, TSPAN3, CNOT9, TBX18, GIN1, PLCL1, LY86, CSHL1, ATP6V1G2, PLEKHG4, CNTNAP1, NGEF, JUND, MGAT3, CDC42EP2, BTN1A1, GTPBP1, TOMM6, ESR2, HOXA10, XPOT, KLLN, SDHA, HBEGF, HYAL1, ACOT7, SUSD5, SKOR2, RHO, CPA4, KIF7, GLI4, EFR3B, COPB1, OR2B3, JTB, HMGA2, NIT1, SDR16C5, TOMM22, LY75-CD302, SENP6, RBMXL1, OR2W1, ERC1, VGLL4, PXMP4, CCDC62, APOE, INAVA, PRSS38, TRAFD1, TTLL4, CSPG4, MAMSTR, CMSS1, GJE1, CLEC16A, NCOA2, SHBG, QSOX2, ZNF165, ASTN1, HLA-DRA, KLHDC8B, ROM1, PRMT7, GPX5, ZMAT5, ZNF462, IHO1, H1-6, TMEM175, AGPAT1, PTPN9, RFT1, DLL4, E4F1, PLCD4, PXK, SLFNL1, TPPP3, AHRR, MAP6D1, ABHD15, SIX5, TTLL5, TFAP4, ITIH4, H2AC6, SEMA3F, HERC3, POLA2, BLK, ZNF571, OR2J2, HLA-DQA1, ATP6V0A2, ZNF436, KAT5, LMX1A, FTSJ3, NMB, FLAD1, ZBTB38, SPTY2D1, INKA1, CHRNB1, SPATA33, PPP1R3B, GHSR, AHNAK, REEP3, JMJD4, TRIM32, CAPZA1, LETM1, PENK, SH3PXD2B, BMPR1A, ERGIC3, OVOL1, MRAS, PCNX3, AP4E1, CARNS1, KIF1A, ADCY5, SRP54, ADAMTS17, MAPK14, DLST, FBXL22, DNA2, BTNL2, KLF13, VASN, GNG3, PNPLA2, MYO15A, PITX1, MRTFA, BABAM2, C20orf144, DNAH10, DHX29, PBX2, MAP4K2, TRIM39, PPA2, SOWAHA, TALDO1, PLEKHA1, MLST8, DRAM1, ENKD1, GH2, H1-1, SPCS1, ZSCAN31, SFMBT1, AKTIP, CCNF, DNAAF10, LTA, PCCB, NEIL1, QNG1, TBX20, UBALD2, H3C12, TAB2, MXD3, IMPDH2, HOXC11, VEGFA, PRRT2, BCL7A, TMEM40, ZNF76, TIGD2, FZD9, TBXT, LTBP1, BCL2, GATAD2B, GATB, SMCR8, UBN1, ATF1, HMOX2, BAZ1A, PPP1R3E, SCN4A, MAP3K3, PDE8A, CSKMT, SMARCD2, TTLL6, MFHAS1, TPCN2, ZNRD2, SREBF1, HOXA2, CISH, MIEF2, ERRFI1, LIN28B, PSMC5, ZSCAN23, FADS1, RELA, NCR3LG1, SIX1, IGF2BP3, CLOCK, CDIPT, SMLR1, CDHR4, KCNK4, NCR3, HMGA1, SFXN2, GPX1, SLC35G6, RASGRP2, GRM4, RPRD2, RBM39, UMAD1, TEAD1, HOMER2, ILF3, NUP37, WFIKKN1, FNDC3B, PINX1, CDC14B, TSC2, CTDSP1, LBHD1, AAMP, ZNF536, RAB13, ATOH7, BTN3A3, CYP2R1, SKIDA1, SSH3, GTF2H3, ACP1, TBKBP1, BSCL2, ARIH2, CSTPP1, TNNC1, NAA25, DENND2B, RUSC1, CSH1, DLAT, FUT2, PLIN4, SSPN, EHBP1L1, GGT7, GPER1, CLIC1, CCDC117, CTSF, ABCE1, TMCC1, ARL6IP4, HAPLN4, SH3GL3, PTPDC1, CORO7, SCYL1, AFAP1, ATOSB, EVI2A, B4GALNT3, QTRT1, NCOR2, SLC28A1, SNAI1, RPL29, SCAND3, MAPT, CREB5, ANXA5, CDK6, PTPN11, ZSWIM6, ZNF341, MAST3, IPPK, SF3A1, CPNE1, AMDHD2, OR2J3, PDCD6, ZNF687, DEF6, ADCY3, H2BC12, EGFL8, EXOSC4, EGR2, TRIM65, LAMB2, CREB3L2, MSRA, TNS2, CXCR2, AMIGO3, PEAK1, HCAR2, CATSPER3, HDLBP, LCORL, CPED1, SMPD3, POLR2A, HLA-DQB2, HLA-F, PPT2, BAHD1, MMP24, CIMIP7, EFCAB13, KNTC1, CCN1, BCKDHA, SHC1, BTN2A2, ZBTB12, ZNF696, SLC35D2, SP1, IFT122, MUC22, CD68, STON1-GTF2A1L, PID1, CCDC12, TSEN2, KLF1, GDF5, RYBP, BICD2, RFX4, STH, NCKIPSD, WDR90, AKR1C2, KCTD13, INPP5B, HSPE1-MOB4, ITIH1, ZKSCAN3, PBRM1, DDX39B, HFE, OR12D3, DALRD3, MYO6, PTEN, PNO1, TUFM, TSEN15, EHMT2, MUC1, DENR, SLC35G5, TSPAN31, DIXDC1, MED20, DNPH1, CCT6A, PSMC3, DRG2, VEPH1, CRYAB, H1-5, BARX1, YJEFN3, CDC42EP3, NUPR1, ABHD16A, COL11A1, HMGXB4, PLA2G3, PMPCA, RAPSN, CSE1L, H4C11, IHH, RPP21, FUT1, BCL7B, FAM227A, CRIM1, PTP4A2, EHD4, APOC1, HMGN4, DNAJC27, RASIP1, CNBD2, TWF2, IGF2BP2, ZFAT, SNAPC4, FAF1, SACK1C, C16orf86, CCDC66, C1orf167, PLA2G6, MYO9B, ACTR1A, TFPI, RORA, KCNJ2, RMI1, EXOSC5, TNFSF12, PBX4, BOLL, TNF, BTN2A1, AFMID, TMEM165, SHARPIN, NMT1, C3orf18, IQCN, OPLAH, DNASE1L2, FOSL1, PPP2R3A, OR2J1, MAST2, KCNJ15, SCARF2, DNAJA3, DUS2, ZNF585A, PRDM11, FHIP1A, PPIP5K2, TGFB2, TRPC3, CTSW, SAR1B, PRDX5, MST1R, DMWD, NOA1, SUFU, PIH1D2, SLC22A3, TUBD1, HOXD4, TRIM8, PROCR, EIF6, SPAG4, PLA2G15, NFATC1, ADAM17, SART1, TGFB3, ATF2, GMPPB, CENPX, VPS33A, IZUMO1, HNRNPD, RPUSD2, MRPL21, HLA-DQB1, CDSN, ID4, ARFGEF2, LOXL1, C6orf47, DRC3, ZNF540, CYP21A2, GORAB, HERC1, KCTD19, AKR1C1, THBS3, IP6K1, FGFRL1, PDHB, E2F1, TTC39A, ZBTB4, ALPK3, NKX2-2, ERP29, CCDC88B, SNF8, TMEM184B, NRN1L, CREB3L4, HSPB2, PTH1R, GLI3, KIF9, USP10, HOXC6, TOMM40, OR2B6, CCDC77, TCTA, KY, AGER, MLXIP, C22orf31, HACE1, C2, FAM53B, VAMP5, PIK3IP1, NOTCH4, AAR2, ISLR, DYSF, TMED2, RIN3, NPIPB8, NISCH, DMP1, C15orf40, INO80D, AFF4, FGFR4, PTCH1, RBM4, LHX3, VGLL3, HLA-DQA2, HEMK1, LIMD2, DIS3L2, COL24A1, MITF, SLC35F5, RRAD, TRA2A, NSF, ZSCAN2, LAT, WASHC3, CAPZB, DNAH17, SHMT1, PDE3A, SSR1, C1orf105, ZNF385A, MECOM, DLEU7, RILPL2, HSPA1L, DIABLO, VMP1, ATP6V0A1, CNTD1, LLGL1, CHCHD7, HOXC13, SBF2, SEMA3G, SIPA1L1, LMF1, ACTR3, SPDEF, CEBPA, EPB41L2, TSHZ2, KLHL31, VARS1, BBS1, LTBP3, H4C16, LRP5, IL20RB, RILPL1, RBPJ, PEMT, CCDC47, TSNAXIP1, IKBIP, DLD, RRP15, CYP27B1, ZNF367, FGD4, CLDN14, TOP1, DNM3, GABBR1, MICAL2, SMAD6, CDK4, IMPG2, NFKBIL1, CCDC33, PHGR1, AMZ1, SNED1, TET2, NRARP, SPEM2, SFTA2, KCNQ1, DMAC2, COMMD4, HLA-B, SF3B2, EYA2, ZNF568, CXXC5, POMC, NSD1, CALCRL, TBC1D14, ZNF318, SCMH1, NDUFAF3, COL8A1, GLCCI1, LEPR, SPATA20, GRB2, AP3D1, OMD, MAN2C1, OGFOD2, DNLZ, POP7, DGLUCY, JMJD7-PLA2G4B, TMEM129, KCNH6, PGBD1, ZMIZ1, CORO7-PAM16, BMAL2, CRHR1, MAP1LC3A, BPTF, HOXC10, DMC1, CENPT, POM121L2, CACNA2D2, MIF4GD, TBX15, SIPA1, BRPF3, NPR3, SRR, IGF1, DPEP1, KCNJ13, HDGFL2, POU5F1, CATIP, USP3, CRIP3, LKAAEAR1, COQ8A, KCNJ12, KIF1B, INTS5, MAF1, SLC17A2, SH3PXD2A, PARP10, CDIP1, CTDSP2, FRMD8, FLNB, HAUS8, C3orf62, TRAF7, ACVR1C, WNT3, TUBB, KDELR3, ZNF638, PPP2R1B, HIP1R, UQCC1, FBXO46, CATSPER1, PCBP2, MOV10, DAG1, MKRN2OS, PRKAR2A, SETD2, CYP19A1, SRP14, UBA7, LY6G5C, TMEM219, RANBP10, CCDC78, HRH1, WNK4, TIPE3, C14orf39, NOTUM, COL4A1, TSBP1, TRIM39-RPP21, WDR6, ATG4D, FARP2, RAF1, KDM5A, CTPS1, FBXL16, HOXA6, STAT5B, ESR1, MYL2, WNT2, PDE4C, BSX, MST1, SF1, ARID4A, ADAP2, EVI5, MPHOSPH9, QARS1, SH2B2, PHF7, LRRC36, RBM12, CAVIN4, RAD54L2, NPPA, PLCE1, TASOR, DDX28, ARHGAP15, CRTC2, NBEAL2, MCCD1, PACSIN1, NDUFA13, CHRNB4, PHF20, GOLGA6L4, ACO2, IAH1, LRRC43, RFLNB, CNKSR1, TTC28, REST, H2AC11, CBFA2T2, RBL2, DENND4B, METRN, ABCA1, H2AJ, BMP6, EPB41L1, DNAJC30, TULP1, RNF135, CREB3L3, L3MBTL3, PI4KB, RAB3A, WHAMM, PTPN12, NEK4, CBX7, ARID5B, TAOK1, PAPPA2, DESI1, WDR82, KLF11, THADA, MPPED2, SEMA3D, CEBPG, SMIM23, CTCF, ALKBH5, MYBPC3, RABEP2, BCL2L2-PABPN1, PRUNE1, ZDHHC1, EFEMP2, EPN3, GLYCTK, E2F2, DENND1A, RHOD, CRISPLD2, ATP1B2, COMMD9, COL5A3, UBXN2A, BTN3A2, TRIM52, PLCD3, PRRX1, GLT8D1, PASK, ATP6V0D1, ACAD10, HIPK4, MKRN2, GPR137, GMPPA, ATAD2B, PIDD1, KBTBD4, ZFP36L2, GMIP, HCAR1, H2BC11, ERVW-1, HLA-C, TRMT11, CEP41, RASGEF1C, PIGQ, ASPN, DOCK3, E2F7, PACC1, LYPLAL1, CLN3, RPAP1, SULT1A2, ASPSCR1, ZNF652, CARMIL1, ATP13A2, HCAR3, SF3B1, PSMB10, LTO1, CFAP65, VPS37B, OR2B2, CDKN2C, MAP2K7, TACR3, ARMH4, CIAO3, HOXC5, AP5B1, PLEKHM1, EFCAB12, PABPN1, NSMCE2, LY6G5B, BBS7, FLII, SGF29, TLCD3A, HLA-DRB1, IRX1, PARPBP, HOXA4, BYSL, MAFF, PIPOX, TOP3A, TCEA2, SOX6, HLA-DRB5, KLHL27, WHR1, ADAMTS2, ZBTB3, ARFGAP2, MSRB3, DYNLRB1, NAT14, CSNK2B, ATXN2, LY75, TAP2, ARMC2, ZKSCAN8, C4orf54, DDX42, RASD1, ARHGAP27, SPC25, CYC1, SUPT3H, TNKS, ADAMTS6, VTA1, NUDT6, FLI1, ZKSCAN4, IFRD2, RREB1, ABCB5, CERS2, KDM1A, NDUFS2, DXO, STK38L, INS-IGF2, RPS6KB1, PCGF3, TCP11, RAB40C, ZNF311, PCBD2, WT1, STOML1, ZNHIT6, ARLN, PATZ1, RNF157, AMHR2, PRELID1, CHP1, CCHCR1, PSMD5, DCST1, SMAD3, B3GNT8, ESRP2, NF1, CCNJ, SNX10, RBM6, ZNF503, NHLRC4, GMDS, ASZ1, PCSK5, PRR13, BSN, TEX264, RHOA, H2AC7, HOXA3, ARPP21, SLC12A4, TIMM8B, DDR1, XKR9, GRINA, ENTR1, SLC25A37, RBM48, ARL15, SCAP, OR5V1, NUCB2, C16orf96, MEST, TSPAN9, GPAA1, UBE2Z, H3C4, RSRC2, TOP1MT, ISCA1, ATXN2L, RIOK3, FRS3, BICC1, PAM16, PARK7, SENP3, CDKAL1, PC, TNXB, TBC1D12, PDLIM4, VWA7, MTERF4, SLC38A11, SNTA1, MEN1, CENPW, CCDC85B, FIBP, MAPKBP1, ECRG4, OPRL1, NPAS2, ACD, MPIG6B, PIGC, KPNB1, IDUA, CCS, ZFP41, EXOSC9, BMF, RIC8B, DPF2, DEFB135, MUCL3, CALCR, CLIP1, TYRO3, SUN2, SETBP1, PSORS1C1, BCS1L, PLCG1, HPN, SLC7A6OS, MICA, LST1, EML4, CENPP, DKK3, NDUFS3, MON1A, FGF1, JMJD1C, ATXN3, EFEMP1, ADM, APOM, CDK5RAP1, GIGYF1, CELF1, AVIL, CCSER2, SYT12, MSL2, AIF1, YTHDC2, TBL2, FOXP1, SLC38A9, EZH1, MNS1, CCND1, NKAPL, ALAS1, ENPP2, CDC16, PARD6A, SLC17A3, ATG7, TCF19, ADD1, ANKS1A, DCAF16, MLLT10, AMT, MLXIPL, FKBPL, SETD9, SLC5A8, HOXA11, ERCC6L2, ANTXR1, DCST2, CAMKMT, DDAH2, TSFM, INPP5E, GNB2, ZSCAN12, LACTB2, ARMC12, ZCCHC8, PML, OR14J1, PPARD, CYP27A1, HSPA1B, TBK1, MAPKAPK5, UQCC3, RAMP2, M6PR, BAG6, GFOD2, PLA2G4B, SELENOM, MYEOV, AOPEP, STOX1, TET1, NSD2, H1-8, MIER3, STAB1, NECAB3, ZNF483, RAD51B, ZNF664, GPSM1, TCTN2, KNL1, H2BC13, KLHL18, IL27, ZNRF3, ZNF142, RIPOR1, ZNF592, H2BC5, WWOX, STIMATE-MUSTN1, WDCP, MTHFR, GATA4, PRRC2A, C6orf136, TRIM31, SLC66A3, RBM4B, TRIM26, ZHX3, SH3YL1, FIGN, DEFB134, EYA4, NCOA1, HSD17B4, SULT1A1, CARD9, HOXA7, PGPEP1L, SKIC2, FGFR3, PPP2R2A, SLC11A2, DCAF7, CKS1B, COBLL1, PSORS1C2, CRISPLD1, DLC1, SP3, APOBR, PRSS16, DDX55, PLAG1, RPS10-NUDT3, PTPN23, SLC17A4, SLC25A16, PPP3R1, CILP2, ZSCAN16, ZDHHC24, ATP5MC1, MTF1, RBMS2, H1-4, PROX1, RNFT1, ANO3, NMU, UBE4B, ACAN, NKAPD1, MUSTN1, EEF1AKMT3, AFF3, FABP2, CREB3, TOM1L2, HABP4, COQ10B, ERC2, RPL13, MAP3K12, SDHD, C6orf15
Column: 41598_2021_89176_MOESM3_ESM.xlsx-magma_regions-GENE
Caption: Supplementary Table S10

Genes (1880): HIRIP3, CALCRL, DMAC2, CORO7-PAM16, DDX28, COL11A1, TRIM31, YTHDC2, MYADML2, AP3B1, TLR9, GABBR1, EEF1AKMT3, YJEFN3, WDR82, SNRPC, FGFRL1, HOXC12, SIPA1L1, SMIM29, ZSCAN9, SMARCD3, SENP6, HINT3, MRPL21, SEMA3D, SRR, DIS3L2, ITPR2, WBP1L, DCP2, ACTL10, ADGRG6, SIK2, PTPN9, SF3B1, RAI1, IHH, COL4A2, ZNF678, NFATC1, ELP6, SF3B2, FUT1, C20orf144, NEIL2, H4C11, C6orf136, SBF2, EIF2B1, DEFB135, GNG3, HERC1, SPI1, OPRL1, PLCE1, NME1-NME2, STAT5A, ANXA5, TPPP3, BRAP, SNAPC4, AP5B1, LRP5, SLC17A1, NOTCH4, EXOSC4, SLC12A4, NEK4, ZKSCAN3, DPEP3, SDHA, H3C11, C19orf47, KBTBD4, AAGAB, TBX4, TSPAN9, PCBP2, ROR2, VEGFB, DEFB134, HOXC11, MED20, PSMD4, RBM6, PAM16, ZNF436, NDUFAF3, SERPINH1, C11orf52, ZSWIM6, IAH1, LST1, NFS1, COL8A1, SCYL1, EIF4A1, LRRC45, MUC22, ATP6V0D1, PLCL1, ADCY3, B3GAT3, CACNA2D2, NMB, NKAPD1, AGPAT1, OGFOD2, MTERF4, SLC30A10, ADAMTS8, FZD9, GMIP, HSPA4, MFSD2B, DENND2B, MOB4, RBBP8, IMPG2, SLC24A3, PLEC, TBXT, ZNF483, MON1A, PRUNE1, WHAMM, EMILIN2, ZMAT5, KDM5A, BTNL2, RYBP, ASTN1, QRICH1, SLC35F5, ATPAF2, SEMA3G, LSM2, CLIC1, AIF1, HGFAC, MYBPC3, ZNHIT6, VAMP5, RMDN3, JTB, IFT122, TUBB, TNFSF13, RPP21, E2F7, PPP6R3, C8orf74, RILPL2, FILIP1L, ENKD1, AMDHD2, SPTBN5, EVI5, MEN1, ERRFI1, EPN3, ARFGEF2, RNASEH2C, H4C4, LACTB2, GLS2, TYRO3, CNOT9, ANAPC13, METRN, PSMB10, PPIF, B4GALNT3, POMC, HRH1, HLA-DQA1, IPPK, TRPC3, HDGFL2, ARL14EP, RAD51, ARMC2, MAMSTR, PNO1, BPTF, COPB1, INSYN1, CYP11A1, PGP, NLGN2, AP3D1, MSRB3, SOX8, ITIH4, TBK1, CIAO3, PPARA, VEGFA, ZNF354C, INPP5B, DDAH2, STAT5B, METTL8, MAP6D1, CREB3L4, DENND4B, PHC1, COL15A1, MAP2K7, CCDC66, IMP3, LTBP1, FABP2, RASIP1, H2AC15, UQCRQ, MYL3, PLA2G6, FTSJ3, MYEOV, ATXN3, C1orf167, BNC2, PIGQ, BBS1, IL27, TICRR, PALM2AKAP2, NDUFA2, GH2, ADCY5, ZDHHC11B, TSEN2, NCAPG, MYO15A, CTSB, PACC1, RIN3, RRAS2, HOXC13, AHRR, CATSPER1, CLCN6, ADGRV1, VPS72, CAMKMT, FANCL, KIF1B, KLF13, SCGB1D4, NPPC, BSX, C22orf31, TRIM32, FGFR4, TUFM, JHY, SGF29, NUDT6, RAB40C, HSPA1L, PRRX1, SH2B3, C14orf39, B3GNT8, TEAD1, GRINA, KLHL18, ALPK3, NCOA6, SSH3, CTPS1, CRADD, HNRNPK, WNT2, PITPNM1, DNAH1, MFGE8, EGR2, APOM, RBM39, ZNF142, ADAMTS6, OR2B2, HLA-F, TSNAXIP1, MUCL3, OPLAH, CCDC126, NGEF, RING1, GIP, KCNH6, SLC35G6, GTPBP1, IRX1, ISLR, SAT2, MITF, EVI2A, CYP17A1, IQCN, ERI1, SHBG, EPB41L1, RANBP10, LTA, CYP2R1, XKR6, GPSM1, RSPO3, COX7A2L, GATAD2B, CCDC47, DNAJA3, SLC44A4, PTPN11, BTN1A1, CATSPER4, WT1, MYO9A, DALRD3, RPS6KB1, CDIPT, NCOA2, TNFSF10, DNPH1, WWOX, PHGR1, COL24A1, CATSPERZ, CNBD2, GOLGA6L4, CCND1, ALG9, STRADA, OR14J1, SUPT3H, DNA2, NPR2, XRN2, CUX1, RAB3A, BTN3A3, PPIP5K2, ABHD15, RIPOR1, HOXA7, SLC35G5, CEBPG, ASPHD1, H2AJ, DLEU7, MAPT, IGF2BP3, AMHR2, ZBTB38, RP1L1, PPP2R5A, PSORS1C1, NCR3LG1, SNF8, CSNK2B, ZNF628, VARS2, SHARPIN, PSKH1, FARP2, PRKAR2A, ZNF696, H4C16, ARID5B, SMARCA5, NRN1L, MTF1, GDF5, SMIM43, EIF4ENIF1, CYS1, JMJD8, RAMP2, PLA2R1, COQ10B, NEIL1, BAZ1A, LUZP1, SF1, MPIG6B, ATF2, USP37, ANKHD1, GPAA1, CDC16, TBX2, MFAP2, DRG1, TLCD3A, MBD4, CEP120, DDX39B, NEU1, LETM1, BMAL2, BCS1L, BICD2, PTPN12, PNPT1, WNT4, AP4E1, HLA-DQB2, CFH, POP7, RUFY2, IGF2, MYH7B, CNKSR1, TASOR, NUP210L, ARL3, IQCH, CLN3, PPP2R2A, NICN1, CCDC88B, ATP13A2, SH3PXD2B, OR2W1, HKDC1, INO80D, EBF2, CREB5, RAPSN, SULT1A2, H1-10, ATP2A1, VPS33A, CRHR1, NRBF2, RBM4B, CRIM1, LY75, UBD, SETD9, SPINDOC, H2BC13, FLRT1, ATG7, AAMP, ZKSCAN4, OR5V1, DCAF16, PENK, ZNF462, ACAN, RABEP2, WDR73, H1-5, BTN2A2, RAB11FIP4, LENEP, PLCG1, KANSL1, RBM14-RBM4, ZNF341, MAB21L1, NCR3, ATAD2B, HIPK4, ARL6IP4, PSMC3, GNB2, HEXIM2, SH2B2, TOMM40, PSMA1, TACR3, PELI3, ERC2, VARS1, MCRIP2, AVIL, CCHCR1, OR12D3, SHMT1, ST7L, ZNRF3, WFIKKN1, APEH, KNL1, GTF2H3, GATD1, TRIM38, GNL1, ARPP21, NMU, TAP2, NPR3, TNFAIP8, SIN3A, SCUBE3, FGF2, CNTD1, GID4, SP1, CLOCK, H2BC15, TMCC1, AOPEP, TMEM129, TET2, C1orf122, ZNF366, SIX5, CALCR, NISCH, SCN4A, CAMKV, CCDC62, CTDSP1, COMMD4, CYC1, HLA-C, CCDC12, COQ8A, HNRNPD, MUC1, TBC1D12, TRMT11, EIF6, NCOR2, INO80, SCAND3, FAM167A, CMIP, FDXACB1, DCST1, SOX7, DLD, LEPR, MNS1, GIMAP7, TRIM15, BCL2L2, LY6G5B, DPP3, CALD1, EML3, PLCD4, PEPD, HABP4, VTA1, PSMA3, DCAKD, RELA, E2F2, OVOL1, SLC35D2, VGLL3, AFMID, C6orf15, PGPEP1L, PRAG1, HDGFL3, CDK4, SFXN2, TAOK2, SRP54, GEMIN4, CD68, TRIM52, MOV10, LLGL1, PMM1, SIX6, LAT, NSF, PHF20, BLK, SETBP1, ASTN2, PCBD2, SKOR2, LTBP3, GTF2H4, NT5DC2, ACAD10, NKX2-2, SMARCD2, DPF2, PRMT7, BMP6, HMGA1, TRIM26, TNFRSF11A, KLF11, WARS2, PDE3A, SEC11A, CAPZB, AGRP, BABAM2, TMEM165, LOXL1, ZBTB7B, MSH5, TMEM258, SCAP, FEZ2, ASZ1, MIEF2, CCDC77, OR2B3, SLC5A8, ZFP36L1, PIK3R3, TNF, IGF2BP2, RPRD2, EIF4EBP3, CEP70, PASK, PPP2R1B, BTN2A1, PARP6, METTL1, JAZF1, POLR2A, PPARD, COL6A2, TULP1, MAPK14, FKBP5, HSD17B4, PLEKHG4, CAVIN4, JOSD1, UBE4B, SEC16A, NSUN5, KNTC1, HHIP, TLR1, ITGB3, EIF2AK3, TMEM91, SIPA1, RHOA, PBX4, ANTXR1, SELENOP, PIEZO1, SLCO6A1, TEX264, UBE2Z, PPM1J, ZCCHC8, ARHGEF15, HSPD1, GATB, RNFT1, GNA12, ARMC12, MPHOSPH9, KAT5, PLA2G15, APBB3, LCAT, SCARF2, DYNLRB1, CDSN, CARMIL2, ZNF385A, MACIR, DRAM1, CCNF, GNL3, PPP3R1, HNRNPH3, CEP63, RNF157, PLIN4, USP19, SPCS1, AMT, CDK5RAP1, KCNG3, BTBD1, FBXO46, CNTNAP1, ITGA7, ADTRP, PSMD9, CEP250, ALKBH5, TSFM, SDHB, CDC42EP2, STK38L, PTP4A2, H2BC12, E2F1, BNC1, DYM, H2BC5, DOT1L, PLAG1, MTHFR, IKBIP, DDR1, BSN, SKIDA1, TTLL4, SLC44A2, COLGALT2, LRRC43, ACO2, TSBP1, ABCA1, HMOX2, TAB2, PIDD1, RHOT2, MAST2, ZFP57, ATF1, PTPRG, KDELR3, WBP11, PHTF2, ADAM28, CAMLG, CXXC5, MST1, HIP1R, GAK, H3C6, LRRC36, JMJD7-PLA2G4B, PYGM, LTBP2, PSTPIP1, INSR, SOX5, IHO1, RAB26, NUPR1, PTEN, HYAL1, TMBIM1, GGT7, KIF7, HOXA2, IGF1, PADI2, TNS2, ABCB5, ARFGAP2, HOXC6, SLFNL1, GRK5, TAF2, BBS7, FAM13A, PROX1, STH, TGFB2, DCST2, ZNF318, ZDHHC1, ACVR1C, ROCK2, LY86, STOX1, APOBR, GHR, KCNJ13, SLC22A7, MCCD1, RIOK3, TFAP4, CERS5, SCAF4, XPOT, PIK3C2A, REEP3, RBMXL1, NR3C1, BMF, THBS3, TBKBP1, HOMEZ, BAP1, FIGN, CENPO, MAP1LC3A, PIGC, FADS1, AHNAK, GPX6, PDLIM4, CRTC2, PAGR1, RBM12, HCAR1, H2AC4, EDC4, RAD54L2, BLTP3A, DDX55, PDCD6, GLYCTK, L3MBTL3, TRIM65, ACTR10, SNX10, DLC1, GRB10, ANAPC10, EDEM2, COPG2, KCNJ15, TNFSF12-TNFSF13, FAM133B, ADAMTS2, ESR2, MKRN2, BCL2, SYT12, GLT8D1, MMS19, ATOSB, GFOD2, CCNA2, ADAMTS17, CRIP3, DNAAF10, PRDX3, HLA-DRA, STIMATE, VGLL4, CSE1L, POLR3H, H4C2, PSMB3, FHL2, NSD1, CARD9, SEMA3F, CYP27B1, AMPD3, CLDN14, CDKAL1, LY6G6C, H4C3, NDUFS3, ALDH2, MEIS2, HOXA4, ADAMTSL3, NKX2-4, MLST8, PML, LTO1, ATP5MC1, PEMT, JUND, DUS2, SPC25, CPA4, DPEP1, CCDC127, CCT6A, C16orf96, GANAB, DRG2, RRAD, ATOH7, RBM5, QNG1, HACE1, UBN1, DXO, AAR2, SH3YL1, MAF1, ABCE1, DAG1, EIF3C, CRISPLD2, SPAG4, CBX7, MAFF, KIF1A, LKAAEAR1, CORO7, PIP5K1A, SOD1, DRC3, ARMH4, HNRNPR, DMWD, OR2J1, DNAJC27, ATP1B2, ENTR1, TBC1D14, NRIP3, H2AC11, RUNX1, MED9, ATG4D, EEF1G, PCNX3, ARL17B, BOK, PSORS1C2, SH3GL3, HFE, GPX1, EYA4, CCSER2, SLBP, ARLN, CHMP1A, ITGA9, TMED2, SNTA1, NOTUM, NSMCE2, HELLS, CAPZA1, ASRGL1, EHD4, BHLHE41, MLXIPL, PRRC2A, NELFE, DIABLO, ATP1B3, PUM1, LYPLAL1, PRRT2, KLHDC8B, PPP1R3B, NBEAL2, PEAK1, SLC17A2, SIDT1, SLCO4C1, ABHD5, SELENOM, EFEMP1, HOMER2, JMJD4, SENP3, GRB2, EXOSC9, TBX10, NRP1, TTC39A, H2AC7, ADAP2, ITCH, SMCO3, IGFBP3, PRRT1, POLA2, CYTL1, KCNQ1, H3C8, PRR13, VWA7, C1orf105, DMP1, PSMD5, NDUFS2, GLI3, DMRTA2, NHLRC4, H3C1, STAG1, AMIGO3, MMP16, REST, SKIC2, H2BC11, WDR97, EPB41L2, KCNK4, MEST, XKR9, TOM1L2, HOXA10, CELF1, XBP1, NUP43, MPV17L2, USP7, GSS, PIK3IP1, ALKAL2, CTU2, TRPS1, LOX, UBA7, NFIX, KLHL31, RBL2, DIP2B, MEF2D, CIITA, ZBTB12, ATXN2L, MTRFR, CSTPP1, ZFP36L2, HPN, SOWAHA, CEP41, TRA2A, EHMT2, PPP1R3E, KLHL29, YEATS2, JADE2, DHX29, LCORL, KCNJ2, ID4, GAL3ST1, SCAND1, DLAT, RPL13, WNT3, NUCB2, ACTR1A, TMEM69, GALR1, CLEC16A, NKAPL, ZHX3, ZKSCAN8, PXK, PDHB, FSD2, FHIP1A, SPDEF, RPL29, SHC1, PRDX5, TMEM60, ARHGAP15, OPA3, SLC66A3, HOXD4, FGF1, SMAD6, AFAP1, DGLUCY, CSH1, VPS37D, FGFR3, BYSL, FFAR4, MAP3K1, CCDC91, AFG2A, ITIH3, HERC3, BCKDHA, NPEPPS, RNF5, DMPK, ATXN2, FLAD1, H3C4, PARD6A, ISCA1, PROCR, APOC1, DOCK3, RASGRP2, MRAS, ZNF799, MFHAS1, NAT14, MKRN2OS, GPR137, SREBF1, BRICD5, MYO1F, MYO9B, H2AC21, SNORC, PRR5L, VILL, BCL2L11, VMP1, SLC38A11, TFEB, RNF135, SPPL2C, SLC25A45, CYP19A1, STAB1, CTCF, PTH1R, MAPKBP1, LIN28B, CPNE1, PARP10, TMEM40, ABCC10, MSL2, ALAS1, RGS12, AKR1C2, HLA-DQA2, SLC38A4, EXOSC5, GPSM3, RUSC1, TOMM6, CLIP1, PRKCD, KLF14, PIPOX, CENPP, PBLD, E4F1, BSCL2, NCKIPSD, TAOK1, SPATA33, CRPPA, PHF21A, MLXIP, H1-2, DUSP1, ILRUN, HLA-B, INS-IGF2, CCDC78, TM6SF1, PCGF3, FBXL16, CCDC92, CREB3L2, MGAT3, TBL2, PTPN23, TIMM8B, COBLL1, TGFB3, ARID4A, DESI1, UQCC1, ERCC6L2, ERGIC3, SFMBT1, DYSF, PATZ1, ITGB8, RAF1, GPANK1, CTSF, ZDHHC24, INO80E, TAF11, POU5F1, PTPDC1, HMGA2, H1-4, CHRNB4, SRD5A3, PLCB3, ANKHD1-EIF4EBP3, MRTFA, CPA5, RARB, STON1-GTF2A1L, SLC38A9, SOX15, CDK6, ASPN, PKD1, PPL, ITIH1, ATP6V0A2, CYP21A2, RFX7, PLEKHM1, PDE4C, DLL4, HECW2, KDM2A, TTLL6, MICAL2, SPEM2, DNMT3A, HOXA11, CCDC33, ENPP2, SLC35A4, NRG2, SLC25A37, ZNF652, FOXP1, HAGHL, WDR81, RAMAC, RPS10-NUDT3, GYPB, BCL6, PAPPA2, ACOT7, CXCR2, RAD51B, PCSK5, EHBP1L1, TTLL5, ABHD16A, H2AC17, ZNF687, PLA2G4B, RASGEF1C, SH2B1, ADAMTS10, DEF6, CBY1, RBMS1, SLC26A1, ARL15, CACNA1I, COL5A3, MAPKAPK3, DCP1A, ANO3, COMMD9, ATP6V0A1, STAU2, SAPCD1, STC2, OR10AD1, SOX6, UQCC3, MAP3K3, NMBR, SMPD3, ZNF585A, TMEM219, PBX2, TRAF7, CARMIL1, BTN3A2, LHCGR, ROMO1, RGS19, RHOD, SPTBN2, ANTKMT, HMGXB4, ZNF638, CPA1, PARPBP, MTA2, CCDC85B, MRPL11, APOE, GFPT2, KCTD19, TRIM27, MEIS1, SPTY2D1, RBM48, CISH, KATNA1, ADAMTS9, NUCLEOLIN, INKA1, IFRD2, ZNF664, HLA-DRB1, H2AC13, TRPC4AP, SLC25A20, MAPKAPK5, ZBTB3, PITX1, TALDO1, PARK7, SMG6, WDR24, ZNF311, ADAM17, ATF6B, RASA2, PC, TACO1, GPD1, STK25, TCF19, PEX1, B3GNT4, ZNF503, CSKMT, TNFSF12, BCKDHB, RASD1, HLA-DRB5, MECOM, LAMB2, H3C3, SSPN, CRYAB, SLC35D4, RSBN1L, SAR1B, JMJD1C, GATA4, JMJD7, RAD23A, EEF1B2, SMLR1, ZSCAN16, UMAD1, CREB3, LIMK2, OMG, H2AC12, PDCL2, RMI1, NRARP, CDHR4, RPS6KA5, CDC14B, GRB14, SHROOM1, PDE3B, VEPH1, ZNF536, RFT1, SPNS1, NOSTRIN, AKTIP, LRP11, FRMD8, EFCAB13, QTRT1, M6PR, MACROD1, XPO7, MICA, CARNS1, SH3PXD2A, SLC68A1, MTMR9, H4C13, HCAR3, H4C8, IL12RB1, PGBD1, H4C12, FAM53B, MPDU1, CERS2, TET1, RPL6, AKR1D1, TIGD2, MAST3, PRICKLE4, TUT1, MYL2, LY6G6F, C16orf86, H2AC6, DENR, SBNO1, DISP2, UBALD2, LY6G5C, ZFP41, THADA, NDUFA13, ZNF420, SLC17A4, PTCH1, SPATA20, CPED1, DNAH10, SRP14, BRPF3, IP6K1, ZNF76, PSMC5, MICB, RSRC2, RNF185, PLXND1, MAP3K12, THAP11, RILPL1, MYPN, ARHGAP27, DDX46, CMSS1, CTSW, RREB1, ASPSCR1, FAM227A, WDR6, SUSD5, PACSIN1, TUBD1, UBXN2A, ENOPH1, TIPE3, FOSL1, SMIM23, SLC17A3, TNXB, GHSR, FRS3, TBC1D10A, TOP1, ACP1, H1-6, RNF123, ATP6V1G2, SLC23A3, HOXC8, C3orf18, PRDM11, LHX3, OTUD4, KCNJ12, ZSCAN31, NFKBIL1, H2AC16, H4C5, STK36, IGF1R, COL4A1, NUP37, SFXN4, C18orf32, RPL17, HBEGF, NPPB, CCNL1, MLLT10, GIGYF2, KLLN, TLCD2, H4C1, RFLNB, AFF4, BAHD1, QSOX2, TEX9, SP3, TSC2, GSDMC, RORA, MTMR3, LAMB1, P4HTM, DLG1, FIBP, CTDSP2, EMX2, H2BC3, C15orf40, NMT1, SACK1E, ZSCAN23, USP10, SLC39A1, NUTF2, SLC6A13, TCF7L2, SLC22A3, GATAD1, DMC1, VRK2, SLC22A8, NID2, PRELID1, WNK4, TSHZ2, ZNRD2, H2AC14, CFAP65, HTR1D, ACD, DKK3, RRP15, RFLNA, DEFB136, USP49, FGD4, FKBPL, ZNF367, TWF2, MPPED2, TOM1, PYGO2, CBFA2T2, TSPAN31, PPP2R3A, AKR1C1, KDM1A, CD2AP, NMRAL1, USP4, EML4, NCOA1, DENND1A, SOCS2, SLC28A1, TSSK6, IL20RB, SNED1, CSPG4, ZNF322, TCTN2, CRISPLD1, MXD3, PLCD3, RHO, TRAFD1, TSGA13, EZH1, ZFAT, PPT2, EPHB1, NPIPB8, GH1, AVL9, AGER, KY, SUFU, DIXDC1, ASCC2, DCAF7, CILP2, ZNF333, C2, HNRNPUL2, OMD, RAB13, DDX42, PXMP4, ECRG4, GMDS, PPARG, CATIP, SMCR8, COPZ2, NASP, LMX1A, AFF3, APAF1, HSD11B2, PIGU, TOP1MT, C3orf62, GMPPB, TBX15, BARX1, CHP1, RORB, HCAR2, STUB1, DNAJC30, GIN1, CYBRD1, FAF1, ACTR3, POM121, CSHL1, HECTD4, MSRA, DPEP2, HOXA3, HLA-A, CCDC157, SETD2, CCDC152, H2BC17, GLCCI1, NPAS2, SCMH1, FBXL22, ERP29, HLA-DQB1, ADCY4, ZNF571, UQCC5, PLA2G3, PNKD, HSCB, ZNF592, TKT, BAZ1B, CABLES1, C20orf173, NOA1, SNAI1, PHF7, PID1, PI4KB, CCND3, KPNB1, PMPCA, RGL1, STK35, GPBP1L1, BAG6, CHCHD7, DLST, PNPLA2, GLI4, DDX17, ADAMTS4, TRAIP, BAD, TRIM39-RPP21, ZSCAN2, STIMATE-MUSTN1, CCNJ, VASN, PDE8A, RPAP1, GLIS2, TACC3, SACK1C, HAUS8, ESRP2, SMTN, HSPA1B, UBXN1, NSD2, HOXC4, BMPR1A, HOXA9, NF1, CASKIN1, TWIST2, TRIM8, TOP3A, ZBTB4, FLI1, TCEA3, SNAP47, CDC42EP3, ZSCAN12, BOLL, BCL7A, KLF1, CEBPA, RBPJ, ECM2, RBMS2, TOMM22, TSEN15, RFX4, SFTA2, IMPDH2, FUT2, SDK1, FNDC3B, TBX20, PAM, HMGN4, FGF18, OR2J3, CENPT, MCC, IZUMO1, BCL2L2-PABPN1, CKS1B, TP53INP2, MIER3, VIL1, ESR1, CD19, MAN2C1, ABCB9, HEMK1, DNM3, ARIH2, NIT1, WDR90, SDHD, RPS10, MEGF9, CLDN23, PITPNM2, METAP1D, AMZ1, ZNF540, TMEM175, GMPPA, GINM1, SCARA3, H6PD, TCTA, H3C12, GPER1, PRSS38, KYAT3, HDLBP, PCCB, WASHC3, TUT7, RAB24, MVP, NKX2-6, BBX, RBM4, EFR3B, INAVA, KMT5A, SLC11A1, TM6SF2, HOXC5, CREB3L3, TCEA2, CDIP1, LY75-CD302, SLC7A6OS, PINX1, HAPLN4, RXRG, NAP1L5, VPS37B, EGFL8, DENND2A, MMP24, BCAR3, NAA25, DNASE1L2, FLNB, GORAB, HOXA13, POM121L2, OR2B6, TNKS, ZNF568, TRIP11, SLC25A16, INTS5, PAPPA, RIC8B, NECAB3, TTC28, H1-8, TIMP4, TFPI, ADD1, GIGYF1, STAU1, SUN2, ZNF165, GLI2, KIF9, ADAMTS3, SMARCD1, PIH1D2, EFEMP2, BICC1, ABT1, WDCP, CHRNB1, ERVW-1, TMEM116, CCS, MIF4GD, CCN1, EYA2, HSPE1-MOB4, DNAH17, MST1R, CATSPER3, ERC1, ILF3, SPAG8, HOXC10, SCGB1A1, ACSS2, GJE1, SIX1, RNF25, COPS7A, COL1A1, MAP4K2, RFTN2, NPPA, KLHL27, BCL7B, ECSCR, PABPC4, SULT1A1, FLII, H2BC14, IDUA, CDK2AP1, TNNC1, TMEM184B, LIMD2, DNLZ, PRSS16, INPP5E, TTC9B, ROM1, SLC11A2, RPUSD2, IFT43, FDFT1, HAPLN3, CIMIP7, ACBD4, HSPA1A, C6orf47, VPS53, CCDC117, ADM, ERICH5, H1-1, MYO6, MUSTN1, CPEB4, GPX5, SF3A1, CD79B, CENPW, DGKQ, CCDC17, HOXC9, TSPAN3, SMAD3, FAIM, TCP11, GRM4, HIC1, SART1, PLEKHA1, KCTD13, HOXA6, MRPS33, PPA2, ACTRT2, PABPN1, STOML1, TPCN2, IP6K2, WHR1, NME2, SDR16C5, CYP27A1, EPO, HSPB2, LMF1, TBX18, ZMIZ1, IZUMO4, PDE5A, PBRM1, CDKN2C, USP3, EVI2B, SSR1, ANKS1A, TRIM39, OR2J2, EFCAB12, TRIB1
Column: 41598_2021_89176_MOESM3_ESM.xlsx-magma_regions-SYMBOL
Caption: Supplementary Table S10

Paper: PMC8139988 (part 3 of 4)
